Paper: PMC9206236
Source: Rummagene, which extracts columns of genes from supplementary tables. Genes are given as human symbols even where the study used another organism, and not in the table's order.

Column: v1.xml-Table_I-Variables
Genes (5): ASXL1, HR, PTPN11, SF3B1, TET2
